Paper: PMC5829275
Gene lists read by software from the paper's tables and supplementary files (Rummagene). Names were converted to human gene symbols, whatever the organism studied; row order is not kept.

Column: 13238_2017_499_MOESM2_ESM.xlsx-SNP_annotation_function-Unnamed_6
Caption: Supplementary material 2 (XLSX 16 kb)
Genes (11): MT-ATP6, MT-ATP8, MT-CO1, MT-CO3, MT-CYB, MT-ND1, MT-ND2, MT-ND3, MT-ND4, MT-ND5, MT-ND6
